Gene lists read by software from the paper's tables and supplementary files (Rummagene). Names were converted to human gene symbols, whatever the organism studied; row order is not kept.

Genes (10): CASR, CDC73, FH, MEN1, MSH6, NF1, RET, SDHB, SDHC, VHL
Column: dgae300.nxml-Table_2-Gene_name

Paper: PMC11570362
